Source: Rummagene, which extracts columns of genes from supplementary tables. Genes are given as human symbols even where the study used another organism, and not in the table's order.

Genes (25): KLK13, UFM1, SMAD1, IGFBP4, YTHDC1, RALGDS, MAPK8IP2, ENTPD3, RNF26, SLITRK5, EXOSC10, WDR4, KHDRBS2, WRNIP1, PA2G4, S100A13, CCND3, MYL6B, COMMD4, GDF6, SAMD13, CREB3L3, VWA7, SLC25A36, BAG2
Column: ijms-20-02075.nxml--Gene
Caption: genes. Among them, the top 25 strongest individually predictive CpG loci are shown in **Table 1**  Details of top 25 CpG targets significantly differentially-methylated in CP based on AUC. Target ID, Gene ID, chromosome location,% methylation change, and FDR p-value are providedLowerC6orf27UFM1SLC25A36RALGDSS100A13SAMD13MYL6BBAG2CCND3CREB3L3KHDRBS2KLK13IGFBP4COMMD4SLITRK5MAPK8IP2YTHDC1SMAD1WRNIP1ENTPD3PA2G4RNF26GDF6EXOSC10WDR4

Paper: PMC6539236
